Paper: PMC6560732
Gene lists read by software from the paper's tables and supplementary files (Rummagene). Names were converted to human gene symbols, whatever the organism studied; row order is not kept.

Column: 13046_2019_1263_MOESM8_ESM.docx-0-Additional_file_8_Table_S2_Gene_differential_expression_in_HCT-116_GapC9_and_HCT-116_GapCON_cells
Caption: identified in HCT-116 cells transfected with GapC9 for 24 h (Fig. 5a, Additional file **8**)  Table S2. Gene differential expression in HCT-116/GapC9 and HCT-116/GapNC cells. (DOCX 136 kb)
Genes (602): A4GALT, AADAC, ABCC1, ABCC10, ABCC6, ABHD11, ABHD17C, ABR, ACSBG1, ADARB1, ADD1, ADD3, ADGRG6, AGAP1, AGAP2, AGAP6, AHCYL2, AKIRIN2, ALDH1B1, AMD1, AMOTL1, ANG, ANK1, ANKRD29, ANKRD9, ANKS1A, ANTXR1, AP3M2, APOL2, ARHGAP35, ARHGEF28, ARHGEF3, ARHGEF35, ARID1B, ARMC6, ARMH3, ARPC5L, ARPP19, ASAP1, ASPSCR1, ATF3, ATG4A, ATOSA, ATP2A3, ATP7B, ATP8B3, ATXN2, AUH, B3GALNT2, B3GLCT, BCAS3, BCAS4, BCL2L11, BCL6, BIK, BNIPL, BPHL, BPNT2, BRD1, BRICD5, BRK1, BTBD9, BTG1, BTN3A1, C1GALT1C1, C1QL4, C4orf46, CABIN1, CABLES2, CACNA1H, CACNA1I, CAMK1D, CAMK2N1, CAND2, CAPN15, CARS2, CAV1, CAVIN3, CBLL1, CCDC117, CCDC3, CCDC62, CCDC85B, CCDC86, CCN2, CCND3, CCPG1, CD99L2, CDC42, CDC42BPB, CDCP1, CDH24, CDKL5, CDRT4, CENPI, CEP192, CFAP119, CFAP53, CGNL1, CHAC1, CHCHD4, CHN1, CHSY1, CHTF18, CISD3, CLCN6, CLDN23, CLDN4, CLEC16A, CLHC1, CLIC3, CLMB, CLMP, CMTM7, CNOT9, COBL, COL11A2, COL12A1, COL27A1, COL7A1, COMMD8, COQ8A, CORO1A, CPEB4, CRIM1, CRISPLD2, CSPG4, CSTF3, CUL3, CWC27, DAZAP1, DBNDD1, DENND5B, DGAT2, DGKZ, DHPS, DMAC1, DNAAF9, DNAH3, DNAJC22, DOP1B, DPYSL5, DRAM1, DRC5, EDN1, EGR3, EHBP1L1, EIF4EBP2, EIPR1, EME2, ENAH, ENOSF1, ENTPD6, EPB41L1, EPC1, ERCC2, ERCC6L, ETV6, EVL, EXTL2, FAAP100, FAM111B, FAM120A, FAM20B, FBXO36, FBXO41, FCER1G, FOSB, FOXA1, FOXD1, FOXK1, FOXO3, FOXRED1, FRMD5, FRY, GABARAPL1, GABPA, GALK1, GALK2, GALR2, GCNA, GDF11, GGA2, GINS1, GINS4, GNB1L, GNG11, GPD1, GPD1L, GPRASP1, GREB1, GRIN1, GRINA, GTF2IRD2B, H2AJ, HACD2, HAP1, HASPIN, HCN2, HECTD2, HECTD4, HEMK2, HIPK2, HMGA2, HMGN5, HOMER1, HOXC5, HOXC9, HPCAL1, HPRT1, HPSE, HS6ST2, HSD17B1, HSPBP1, IBA57, ID1, IER2, INPP4B, INPP5A, INPP5F, IP6K1, ITGA6, JMJD4, KAT6B, KAZN, KCNAB2, KCNK6, KCTD2, KDM6A, KDSR, KIF4A, KIRREL1, KLHL11, KMT2C, KMT2E, KSR1, LAMC3, LASP1NB, LCMT1, LCOR, LDLRAD3, LHFPL2, LIMS2, LIX1L, LPCAT1, LRP1, LRP6, LRRC20, LRRC3, LRRC37A3, LRRC59, LRRN4CL, LSS, LTA, LYRM9, MAB21L4, MACROH2A1, MAGEB2, MAGI1, MAP1B, MAP3K20, MAPKBP1, MARCHF9, MARVELD3, MAST3, MCUB, MED18, MEGF6, METTL26, MGAT1, MGAT5, MICAL2, MICAL3, MICALL2, MIER2, MINAR1, MIS12, MIS18A, MLXIP, MMGT1, MORN4, MPHOSPH6, MPZL3, MRGPRF, MROH1, MRPS34, MSH4, MSI2, MSL2, MSRB3, MT-ND2, MT1E, MTARC2, MTMR9, MUC12, MYBBP1A, MYOM1, NAA15, NABP1, NACC1, NACC2, NAP1L4, NAT16, NCK2, NCKAP5L, NCOR2, NDUFAF3, NDUFAF8, NEBL, NECAB3, NEK6, NETO2, NF1, NFE2L3, NFIB, NHERF2, NHSL1, NIBAN1, NLGN3, NLRC3, NPAS2, NPIPB4, NPLOC4, NPW, NSMCE3, NUDT19, ODAD2, OGG1, ONECUT2, OPLAH, OR2A7, ORAI1, ORMDL2, OSBPL3, OSBPL5, OTUD3, P2RX2, PAAF1, PACS1, PANX1, PARVA, PAXX, PC, PCBD2, PCDH7, PCNX1, PCSK6, PCSK9, PCYOX1, PDE4A, PDP1, PEX2, PGM2L1, PHLPP1, PHRF1, PHTF2, PIAS2, PIK3C3, PIKFYVE, PIP5KL1, PITHD1, PLCB3, PLCG2, PLEKHB2, PLK4, PLXNA1, PNLDC1, PNMA2, POC1B-GALNT4, POGZ, POLA1, POLR3H, PPARGC1B, PPIL1, PPIP5K1, PPM1H, PPM1M, PRICKLE3, PRKAA1, PROM1, PRR3, PSMD2, PTCH2, PTPRK, PTPRN2, PUSL1, PYCR3, RAB11FIP3, RAB30, RAB36, RABL2B, RAG1, RALGAPA2, RALGPS1, RAPGEF1, RAPGEF2, RASIP1, RASSF3, RBM15B, RBM20, RBM43, REEP5, REV3L, RGPD6, RGS19, RHPN1, RIOX1, RLIM, RNASEH2B, RNF121, RNF139, RNF168, RNF7, RO60, ROR2, RPAP2, RPTOR, RPUSD1, RUBCNL, RUMY3, RUNDC3A, SACK1H, SAR1A, SAV1, SBSN, SCAND1, SCARA3, SCARB1, SCHIP1, SECTM1, SEL1L3, SEMA3A, SEMA6B, SEPTIN10, SH3D19, SHANK3, SIPA1L1, SIPA1L3, SKI, SKIL, SLC10A7, SLC12A6, SLC12A7, SLC12A8, SLC25A11, SLC25A13, SLC25A17, SLC29A2, SLC2A13, SLC2A6, SLC35B2, SLC35C1, SLC35E2B, SLC36A1, SLC38A10, SLC39A4, SLFN5, SMAD7, SMG6, SMIM12, SMNDC1, SNPH, SNX18, SP5, SP9, SPATA2L, SPATS2, SPIRE2, SPON1, SPRED1, SPRY4, SPTBN1, SS18L2, SSH2, SSR3, STARD13, STIMATE-MUSTN1, STXBP4, SULF2, SUMO3, SYT12, TAF1, TAF3, TANC1, TBC1D30, TBK1, TBX1, TBXA2R, TCEANC2, TCF19, TCF7, TCTA, TEAD1, TEC, TENM3, TERT, TFAP4, TGFB1I1, TGFB2, THAP10, THAP12, THEM4, THSD1, TIAM1, TIGD2, TIGD5, TIMCC, TINF2, TLCD1, TMCC3, TMEM101, TMEM121, TMEM143, TMEM168, TMEM181, TMEM186, TMEM242, TMEM53, TNFAIP2, TNFAIP3, TNFRSF11A, TNRC6C, TNS3, TP53INP1, TP53INP2, TPPP, TRAPPC12, TRAPPC6A, TRAPPC6B, TRIM35, TRIM4, TRIM62, TRIM8, TSC2, TSC22D2, TSKU, TSPAN9, TULP4, TXLNA, UBA5, UBE2E2, UBE2R2, UBN2, UCP2, UST, UVSSA, VAV2, VKORC1L1, WDR70, WDR90, WNK1, WNK2, WNK4, WNT10B, WNT8B, WWC2, XIAP, YKT6, ZBED2, ZBTB37, ZBTB41, ZBTB5, ZDHHC14, ZFP1, ZFP36L1, ZMAT3, ZNF146, ZNF155, ZNF177, ZNF225, ZNF227, ZNF233, ZNF24, ZNF28, ZNF283, ZNF324B, ZNF449, ZNF460, ZNF468, ZNF510, ZNF518B, ZNF530, ZNF543, ZNF547, ZNF559, ZNF564, ZNF594, ZNF611, ZNF628, ZNF641, ZNF670, ZNF675, ZNF699, ZNF746, ZNF780A, ZNF784, ZNF791, ZNF808, ZNF816, ZNF91, ZNRF3, ZSCAN31
